Gene lists read by software from the paper's tables and supplementary files (Rummagene). Names were converted to human gene symbols, whatever the organism studied; row order is not kept.

Genes (8): BDNF, CCL2, CRP, EGF, HSPA1A, IL18, S100B, VEGFA
Column: mmc1.docx-4-Biomarker; mmc1.docx-5-Biomarker

Paper: PMC10901857
